Paper: PMC4232306
Source: Rummagene, which extracts columns of genes from supplementary tables. Genes are given as human symbols even where the study used another organism, and not in the table's order.

Column: pone.0110641.s001.doc-0-Gene
Caption: combining 2× qPCR Mastermix (Applied Biological Materials), inner primers (900 nmol/l; Table S1 in **Supporting information S1**)  Supporting information, figure and tables. (DOC)  Click here for additional data file
Genes (6): BRAF, CCN1, EGFR, FGF19, GREB1, LZTS1
